Source: Rummagene, which extracts columns of genes from supplementary tables. Genes are given as human symbols even where the study used another organism, and not in the table's order.

Genes (11): FAU, RPS16, RPS17, RPS19, RPS20, RPS21, RPS23, RPS25, RPS27, RPS28, RPS29
Column: v1.xml-Table_2-Complex; v2.xml-Table_2-Complex

Paper: PMC13651942
